Gene lists read by software from the paper's tables and supplementary files (Rummagene). Names were converted to human gene symbols, whatever the organism studied; row order is not kept.

Genes (18): NTRK3, KIT, EGFR, NTRK2, FGFR2, ROS1, BRAF, CYP19A1, ALK, ESR1, FLT3, PARP1, BCR, NTRK1, ERBB2, RET, MET, RARA
Column: CTM2-14-e1657.nxml-TABLE_1-Gene

Genes (23): RAF1, MPL, PIK3CA, AR, CDK12, FLT3, EPHA7, EGFR, DNMT1, CDK4, KRAS, EED, ERBB3, CDK6, MET, CCND1, RARA, FGFR3, CCND3, CCNE1, BRAF, KIT, ERBB2
Column: CTM2-14-e1657.nxml-TABLE_3-Mutated_gene

Genes (46): BRCA2, SSTR1, BRAF, CD33, TNFRSF8, RARA, RET, CD19, PDGFRB, PGR, MLH1, NTRK1, PPP2R2A, MYCN, EGFR, ESR1, MYD88, ROS1, FCGR2A, FGFR2, MSH6, ALK, KIT, KRAS, NPM1, BRCA1, MS4A1, FCGR3A, IL2RA, PDGFRA, ERBB2, MET, NTRK3, NECTIN4, IGH, NTRK2, CD274, IDH2, FGFR3, PMS2, FCGR2B, FLT3, IDH1, BCR, TP53, MSH2
Column: CTM2-14-e1657-s001.docx-0-Biomarker

Genes (37): KIT, IL2RA, GNRHR, MAP2K1, RARA, CYP19A1, FLT3, CD274, IDH2, NTRK3, RET, KDR, KRAS, ROS1, FGFR2, IDH1, ERBB2, CTLA4, PDGFRA, MTOR, CD22, TNFRSF8, FGFR3, BTK, PIK3CA, CD33, PARP1, CDK4, BRAF, EGFR, BCL2, NTRK1, NTRK2, ESR1, MET, ALK, BCR
Column: CTM2-14-e1657-s001.docx-0-Target

Genes (29): EGFR, IDH2, BCL2, RET, CDK4, FLT3, KDR, BRAF, ALK, MET, ESR1, ERBB2, ROS1, PIK3CA, BTK, IDH1, FGFR3, RARA, NTRK1, BCR, KIT, NTRK3, MAP2K1, PARP1, NTRK2, CYP19A1, MTOR, PDGFRA, FGFR2
Column: CTM2-14-e1657-s001.docx-1-Gene

Genes (39): ARFRP1, MYCL, CCND1, FGF4, BCL2L1, DIS3, MYCN, CTNNB1, MPL, GEN1, TP53, ZNF217, RAD21, BRD4, FOXA1, EGFR, FLT4, FGFR3, AURKA, DNMT1, IRS2, GNAS, KRAS, ERBB2, RARA, CDK4, FGF19, MYC, NBN, NOTCH3, CDK6, TOP2A, FGF3, MDM2, RICTOR, CDK12, NRAS, LAMP1, ERBB3
Column: CTM2-14-e1657-s001.docx-2-MUTATED_GENE

Genes (1020): ESRRA, TNIK, GRIN2A, GRIN1, HDAC5, PSMB8, NEK1, CACNA2D1, PSMC2, CYP3A43, RAMP1, GABRQ, SLC6A1, TRPA1, CA5A, CAMK2A, GABRA6, PIP5K1C, SLC6A15, MAP2K5, RARB, NCOA4, DHCR7, CDK5R1, ABCC8, CSK, HIPK2, TEC, HDAC11, PDE6H, AHCY, SYK, ADA, PIP4K2A, LOXL2, HIF1A, MT-CO2, PIK3R2, CA5B, HDAC10, CHRNA3, MAP3K11, OXTR, SCN11A, CXCR2, MAPT, HTR3C, EPAS1, LRRK2, CYP2D6, ATP1A3, DAGLB, APP, IKZF1, NR4A1, HTR4, MYLK, VEGFA, GABRP, CDK7, RORA, PTGER2, TRHR, RPS6KA1, IDO1, TUBB6, CYP17A1, HTR1D, CISD2, CDK19, LTB4R, CYP19A1, STK26, SLC46A1, MTNR1A, ABHD12, HEXB, GABBR1, CYP21A2, CACNA1S, EIF2AK2, ESRRG, PDCD4, ACVR1, CCNA1, FNTB, PRKCH, CYP11B2, ACE, KCNN4, CA9, CISD1, CDKL5, ATP1B2, PDE7A, GAA, PTGER1, GRM6, TYK2, MAPK15, PLK1, CLK1, CYSLTR2, CNR1, ESRRB, CHUK, SULT1A1, S1PR3, MAP4K2, NEK11, NR1I2, ITGB3, NFKB1, SCN3A, SLC6A4, C5, MINK1, PSMD4, TMEM97, PPIB, TRPV1, PIK3R1, ATP4A, STAT3, EHMT1, PKN2, CYSLTR1, GABRB2, MATK, CXCR1, CHRNG, SLC5A4, TAS2R7, CYP2C8, REN, THRA, CDK14, CA12, HDAC7, MAP2K1, PDE4C, LTA4H, CLK4, ULK1, DAGLA, CHRNB2, CA11, ULK3, SLC6A2, S1PR1, SSTR2, NFKB2, FDPS, FABP1, PDE6G, PHKG1, PARP2, PRXL2A, DCTPP1, MLNR, HRH1, HTR2C, CHRNA6, BMPR1A, PTGDR, GRK1, MERTK, PDE6D, SLC18A2, CHEK1, TUBB2A, RAN, ROCK2, TAS2R13, HTR1B, TESK1, CALM1, BRSK1, MAST1, HUNK, TAS2R60, BRD4, SYNJ1, USP1, GABRA1, PSMC5, BRSK2, SCN2A, PSMC6, NEK7, SLC22A8, SIK1, PDE8A, TIE1, SIK3, DCLK2, WEE2, EPHA8, MPO, PTGIR, SLC10A1, GPR18, MAPK6, IRAK3, PIK3C3, OPRM1, CYP51A1, TNK1, FGFR1, ABL2, GABRD, STK36, ACVR1B, PDE1C, AOC1, DRD5, BTK, DDX1, DPP4, DHODH, AEBP2, CYP8B1, CSNK1D, FGFR4, PTK2B, PSMD14, SEM1, ABL1, MYT1, PIK3CA, BUB1, CCNE1, TGFBR1, PIM3, TAS2R5, RARG, PRKD3, TAS2R43, ALOX12, PSMB5, SGK3, NEK9, MYLK2, TBXAS1, ABCG2, PARP4, SLC5A1, PDE2A, SLC22A3, STK17A, ERN2, SF1, TAS2R19, PCNA, AKR1C3, MARK2, PKMYT1, SI, CCNA2, EPHA2, GRIN2D, SUZ12, CCR1, DYRK2, MAP3K20, HTR1A, MAP3K6, ADRB2, MAP2K7, CAMKK1, SSTR5, FLT4, HDAC8, MC4R, GLP2R, ABHD16A, SLC22A7, GABRA2, PSMC4, GABRG2, FGF2, ANKK1, PRP4K, SLC22A6, PAK6, THRB, PARP1, STK35, TUBB4B, PDE1A, TAC1, PRKCB, CSF1R, PRNP, MAP4K3, YES1, HCAR2, MC3R, MAPK9, RPS6KA4, OR51E2, NLK, IRAK4, HRAS, NR1I3, DDX3X, CCR2, SLC29A1, DRD3, GPER1, PAK2, ADRA1A, EHMT2, CA7, MAP3K10, H1-0, CCND3, ACVR2A, EPHA1, CYP46A1, DSTYK, PIK3C2B, SLC6A3, DRD4, GABRA4, HTR3B, FOLR2, BMPR1B, PIK3CD, KCNK2, CSNK1G2, FOLR1, CCND2, CTRB1, TUBA1A, CSNK1E, CYP26B1, FYN, PDE6A, TUBA1B, TUBB2B, MC1R, AURKA, EIF4E, PSMB1, MAP3K15, HTR1F, TAS2R4, RAF1, CAMK2B, CHRM3, LIPG, HTR3D, NEK4, CDK9, PSMD3, DNMT1, LATS2, PRKAG2, SIK2, GSK3B, CDC42BPG, GSK3A, PCSK7, MTTP, PARP10, SAT1, LOXL3, CHRNA4, TYMS, CAMK1, HPN, TNKS, SCN4A, NCOR1, PDE3B, ETV6, SLCO2A1, BCL2L2, CYP2C9, PPARG, KIF5B, GRK2, SLC10A2, ADORA2A, ROCK1, CAMK4, MYH14, DPP9, TPH1, MDM2, CYP1A1, GHSR, SLC47A1, MGLL, TAS2R40, SLCO1C1, DRD1, MAP2K2, TUBB4A, CDK17, PSMD12, HPRT1, CA6, CDK11B, PLA2G7, TACR1, ERN1, PDXK, GALE, ITGAL, ERCC2, ADRA1D, PPP3CA, CYP11B1, AAK1, BMPR2, PARP6, PTGS1, PSMA3, TSSK1B, ADRA2C, GABRG1, ACAD11, CHRNA7, AKR1B10, AOC3, PSMD11, PRKCA, PRKD1, TTK, TOP2B, CMA1, HNMT, ABCC4, CAMK1G, WEE1, STK16, PRKCE, BLK, FES, MAPK11, CILK1, CASK, TAAR1, ULK2, PSMB2, PSMD13, AURKC, OPRK1, CACNA1F, STK24, NEU3, ITK, PDE6B, PRKCQ, EML4, CDK8, TAOK1, ACHE, TST, FECH, NUAK2, TTR, CTSV, GART, RXRB, TLK2, ADRB3, GSTO1, LIMK1, GLRA1, PTP4A2, MAP3K2, PTGDR2, RIOK3, MKNK1, ATIC, ESR2, IKBKB, PSMB4, SCN7A, GLP1R, TAS2R1, RIPK2, SLC28A2, CHRNA1, CSNK1A1, CTSK, CA2, AGTR1, EPHB6, SMC1A, RIOK1, GNRHR, TBK1, F10, PDE5A, SMN1, STK10, LATS1, RPS6KA3, EPHB3, CACNA1C, GABRG3, ADCK1, ATP1B1, MELK, EPHA5, SRPK3, ERBB3, LOXL4, SLCO1A2, SRD5A1, MAP3K7, KDR, DHCR24, FKBP4, HDAC3, TAS2R39, CLK3, ADRM1, CHRM5, TAS2R31, CCDC6, F2, PSMA8, EPHB1, BMX, SLCO4C1, LYN, MKNK2, GABRR1, HMGCR, CSNK2A2, XDH, ALOX15, HSPA5, ITGAV, SERPINA6, GRB2, NR1H2, PTGER4, SLCO1B3, TUBB1, TAS2R9, LOX, PDE7B, TAS2R38, PSMC1, MAPK14, HDAC1, PI4KB, PRUNE1, GBA2, TUBA4A, CYP3A7, PSMA5, GRIN3A, CHRNB4, SMPD1, PSMB7, HTR3A, ABCC1, PNLIP, TAS2R20, EPHX2, TNK2, NR4A2, ADRB1, GLA, VDR, SLC5A2, SHH, DYRK1B, PRSS2, PGRMC1, STK11, PDE4A, SLC28A1, CHRM2, PSMA6, GABRE, PIM1, PIK3CB, MAP3K9, DHFR, CA14, GHRHR, DYRK1A, GABRA3, NR1H3, PARP3, COQ8B, GPR17, PLK4, SF3B3, ADRA2B, TNKS2, LCK, BMP2K, SLC25A5, MC5R, CAMK2D, TNNI3K, ERBB4, BRDT, CACNA1D, MAOB, ACVR2B, ALB, PAK1, TLR9, IKZF3, GABRB1, SCN9A, CHRM4, SRMS, CAMK1D, STK32A, CCR5, TXK, TUBA1C, CA13, EDNRB, RPS6KA5, DAPK2, CDK1, EPHA7, NUAK1, CHEK2, SCN8A, EIF2AK4, BDKRB2, OXSR1, FPGS, GLUL, MAOA, RELA, PSMD1, PIK3CG, SIGMAR1, ATP4B, TAS2R41, KCNH2, AURKB, CYP2C19, TLK1, DAPK3, ILK, GSDMD, GRK4, SLC22A2, CDC25B, SEPTIN9, GPBAR1, STK4, CCKAR, MTOR, PTK2, LTK, F2R, EED, TAS2R14, SNRK, TUBA3E, STRADA, CALCRL, NR3C2, MYLK4, TAS2R3, SLC28A3, HRH3, HCK, ALOX5, CIT, KCNQ5, TYRO3, ACE2, PSMD8, PTH1R, SSTR3, CARS1, CAMKK2, PTK6, COMT, ATP1A4, HRH4, KCNQ4, ARAF, SMO, PARP12, DRD2, TAOK2, NISCH, PTGS2, TUFM, MAP3K12, AGTR2, SRC, STK33, CHRNB3, MST1R, HIPK3, NIM1K, PSMB6, FAP, KARS1, DCK, IL1B, AKR1B1, VKORC1, DAPK1, CHRM1, TAS2R50, ITGB2, CDA, CDK18, HTR3E, SCN1A, BCL2, MYO3A, CSNK1G3, CCNH, PSMD7, MGAM, CLK2, MAP3K19, SULT1E1, CA3, SRPK1, CDK11A, MCL1, DMPK, HSD17B1, GC, ATP1A1, MAP4K1, ZAP70, P2RY12, FKBP5, EZH2, ADORA1, TGFBR2, ATP12A, TACR2, GRK6, CAMK2G, HCRTR2, NOS3, ABHD6, CDK2, CSNK1A1L, RPS6KB1, SLCO1B1, CSNK1G1, IRAK1, FKBP1A, ACVRL1, HSPD1, CHRNA2, CCR4, CCND1, HRH2, CYP3A4, IMPDH1, SMC2, MYO3B, MAP3K13, PSMD6, MAPK4, ADRA2A, RXRG, LIMK2, CYC1, PEBP1, DCLK1, CYP1A2, OPRL1, CFTR, PRKD2, MAP3K1, CDK16, PTP4A1, MARK3, SCNN1A, PRSS3, ABCC9, SHMT2, MAPK8, INPPL1, FRK, BACE1, CACNA1G, FGR, IKBKE, AVPR2, HPGDS, DCLK3, AR, SLK, ACTR3, NR1H4, HDAC9, DPP8, PRKX, VRK2, GRIN2B, PSMB11, STK38, SBK1, KCNJ11, CHRNB1, MAP4K5, HDAC2, RBBP4, CSNK2A1, DOHH, MTNR1B, SLCO2B1, TEK, MARK1, TUBB8, HCRTR1, CDK15, HIPK4, ADK, CYP2A13, BCHE, EPHB4, AVPR1B, MPL, CYP2B6, ACOX3, PIP5K1A, EPHA3, SRPK2, PRKCD, RAB27A, ADORA3, CDKL2, RCOR3, NQO2, GCGR, NAPRT, JAK3, RIPK1, MUSK, EZH1, ACOX1, STK39, TAS2R30, OPRD1, PDE4D, LPL, TAOK3, PTGES, PLK3, ATP1B3, PRKAA2, DDR1, TOP1, HDAC6, MAPKAPK2, KCNQ2, PSMA1, PSMA7, PTGER3, SHBG, PIP4K2B, GRK7, PIK3C2G, PAK3, CCNB1, CXCR4, PDE4B, RXRA, STK17B, PSMC3, GABRB3, HDAC4, PRSS1, AXL, CNR2, TAS2R46, PSMA4, FXYD2, ADRA1B, CYP2J2, TAS2R8, MAPK7, PRKAA1, CXCL8, PDE3A, HTR7, PLK2, PSMB9, MAP2K4, ITGA2B, PPID, PLD2, PKN1, EPHA6, TAS2R16, PPIA, AKT1, PDE6C, FLT1, PTGFR, PRKAG1, MAP3K4, PDPK1, PLA2G1B, RORC, DLK1, SCN5A, TNF, CA1, PSMD2, CCNC, HTR5A, CYP2A6, AOX1, TK1, SBK3, PIN1, HSPE1, LIPC, NR3C1, PHKG2, PSMB3, S1PR5, CDKL3, SYNJ2, MAP3K3, FKBP1B, ADCK5, HIPK1, MAP4K4, CCNT1, SRD5A2, CRBN, TUBB, CRHR1, RIPK3, HTR2A, NEK5, CCKBR, IGF1R, PRKG2, CASP1, RIOK2, ABCB11, TUBB3, GABBR2, DDR2, STK3, GAK, CDK6, KCNQ3, EBP, INSRR, NEK6, EPHB2, RARA, PSMA2, JAK2, SLC22A1, GRIN3B, EIF2AK1, STK32B, NCOR2, RPS6KA2, HTR1E, CYP3A5, NQO1, INSR, CTSG, CHRND, PIP4K2C, STK25, EPHA4, JAK1, SLC47A2, SLC22A11, CA4, ABCB1, MYLK3, GABRA5, PDE11A, HMGB1, PAK5, CELA1, CDC25A, IARS1, GPR35, IMPDH2, MLKL, SLCO3A1, UGT1A1, ATP1A2, HTR2B, EBPL, EDNRA, SCN10A, HTR6, PSMB10, NEK2, PDE1B, CHRNE, ACSL5, MAPK1, ICAM1, SLC19A1, FER, TAS2R10, PCYT1A, CDK4, GRIN2C, AVPR1A
Column: CTM2-14-e1657-s001.docx-3-Gene

Paper: PMC11022299
